Paper: PMC12004575 (part 1 of 2)
Source: Rummagene, which extracts columns of genes from supplementary tables. Genes are given as human symbols even where the study used another organism, and not in the table's order.

Column: 12885_2025_14080_MOESM3_ESM.xlsx-Sheet1-Supplementary_Table_2_Gene_sets_of_interest
Genes (1210): PHLDA1, MTPN, ERRFI1, MUC13, SERPINB5, KRT18, SNRPB, PPA1, TESC, CLTA, CMIP, BZW2, CYB5B, SUGT1, PARP1, MCUR1, PERP, GAL, RPS21, OLA1, RPL35A, EIF4B, MARCKSL1, RPL22, GDI2, COPZ1, PTMA, MKKS, MPLKIP, AIDA, TAF10, H2AZ2, EIF2S3, ITGB4, HSP90AA1, KDELR1, RPL11, MPG, GTF2I, TMEM63A, AHCY, MFF, RPS25, EIF3E, ZC3H15, HSPD1, SRM, DEDD2, MTDH, PI3, EBNA1BP2, TGIF1, NIT2, PFDN5, ENC1, PITX1, DLGAP4, FAT1, MCL1, RBM39, CALU, EIF4G1, LTBR, MYL12B, PSMA5, ZFP36L1, SLC39A4, NICOL1, CEBPB, RPL10, ZFAND5, PSMD13, PKM, ACOT7, RALA, TMEM248, HLA-DRA, WIPI2, GLRX3, CTNNB1, BLVRB, SLC6A8, RPL8, CLPP, MTIF3, MGAT5, S100A2, UBR4, ENTPD6, CST3, DYNLRB1, HDLBP, FERMT1, TMED2, RPL32, DNAJC19, WDR83OS, MAF1, XRN2, ATP6V0E1, CDCA7, HINT1, ZNF706, MORF4L2, MLXIPL, SPNS2, SUB1, TMEM14B, AZIN1, ZYX, RPS20, EXOSC5, DNAJB6, DUSP6, SLCO4A1, RPL37, GPX1, RHBDD2, LAGE3, S100A10, PROM1, CCNL1, KLF2, POLR2E, SNU13, YIPF3, NAP1L1, ACTG1, ANP32B, SAT1, MANBAL, PTBP1, UBXN4, EPRS1, RPL18A, CMTM6, COX20, CNIH4, RPS19, STK24, RALY, OCIAD2, DR1, NIFK, HNRNPC, BID, ANXA2, RPLP1, EIF3I, PSMB9, NFAT5, CEMIP, MIMS2, RPLP2, NTHL1, KLF6, NME4, SLC12A2, CAPG, RNF128, PDIA4, ST13, DDOST, DSG2, GOLPH3, EIF6, HSPH1, TACSTD2, TAF7, PTMS, EIF2AK1, TOR1AIP2, UBE2H, LSM8, METTL5, TMEM147, SLC75A1, PRELID1, PAIP1, TPM4, YWHAB, VMA21, RPL21, YWHAQ, RRBP1, EIF4EBP1, ATG101, CAPZA1, TOP1, ADAP1, DUSP4, TPD52L2, RBCK1, NONO, GPX2, ARL6IP4, SURF4, MRPL3, TXNDC12, HSPA5, OCLN, ENY2, ARF5, SIVA1, SEC11C, TAGLN2, BTF3, STRAP, NCBP2, RAB25, CMTM8, YIF1A, CD47, MELTF, RPS27, GDF15, ITGB1BP1, SERPINB6, SPG21, C1GALT1, GLRX, CYP2S1, AHR, PSMD7, DARS1, BRK1, C1orf122, CXCL2, TRIM29, TNFRSF21, CCT2, POP7, CNPY3, LTAP1, DPM1, NOSIP, PSMA7, RPL7, MRPL4, LDHB, HSPB1, PPP1R11, RND3, PTGES3, MZT2A, BCAP31, PSENEN, AP1S1, YBX1, CDK16, SLC39A1, FKBP8, KHDRBS1, PTP4A2, NOLC1, ZKSCAN1, ZNF524, HNRNPDL, ADGRG1, RPN1, SSU72, SLC25A6, ERGIC3, ATP6V1G1, GNB1, DPEP1, CCDC124, TIMM13, PDZK1IP1, DEK, SERINC2, AGRN, TMEM208, SDC4, MRPS12, RPS16, PLSCR1, P4HB, SSR3, RPS27A, SNRPC, CYTH2, CKS1B, ELF1, CCT4, FKBP4, ERBB3, EPCAM, STMN1, ADAM15, PPP4C, BOP1, RPL36, TIMM17A, CRB3, MAPRE1, RPL19, B4GALT5, POLR2K, PLP2, SSBP1, POLR2I, EEF1D, PDXK, GPCPD1, SYPL1, CDC34, JAK1, ADIPOR1, HNRNPU, RPS14, LRP10, RPL22L1, ASS1, TRIM31, PPP1R14B, UBE2L6, TMED4, RPS2, COL17A1, TMEM41A, MEA1, NDFIP1, KRT23, TPT1, ERH, TMEM165, DUSP23, DNAJA1, TRAPPC3, TTYH3, TMEM134, CD46, BLCAP, ARGLU1, RPS24, EIF3F, PSMB2, SNRPD3, ARPC5L, PGRMC1, RBM42, ATP6AP1, POMP, LSR, TMEM160, NHP2, HNRNPF, ARLN, DPP7, MAL2, RAB1A, CAPN1, VCP, PRELID3B, ZFAND2A, RHEB, URI1, DAZAP2, CPNE1, DAP, NOP58, SFPQ, DNTTIP1, PDIA3, TMEM123, CEBPG, SH3YL1, TSPAN13, JTB, CHMP2A, MLF2, PSME2, RBIS, PPP1CC, PCNP, SRPK1, SQSTM1, CAST, ILF3, IGBP1, EPHA2, C19orf53, MALSU1, RPL13A, SOD2, RPS6, SUPT4H1, ALDOA, SOX4, NHERF2, PSMC4, CXCL3, LYZ, DCTD, STOML2, HNRNPA2B1, PARK7, RAN, MRPS16, SLC40A1, PSMB3, RPS13, H2AJ, CREG1, ZDHHC3, CDC42, SLC9D1, DNAJC2, CTSB, ITGA2, HPRT1, NAA20, HDGF, CHMP5, EPSTI1, HSPA9, EXOSC4, RAD23B, NECTIN2, CTSH, TSTD1, SPCS3, NKAP, PRR7, AP3D1, BAX, DAPK3, ZNF703, FLNA, DYNLT3, BBC3, PNPLA2, TJP1, SMS, PGAM1, HILPDA, TMEM167A, ILF2, WTAP, BAIAP2, ATF4, FIBP, SLC3A2, MDH2, UFM1, SPINT2, ARF1, PMAIP1, UBXN1, MRPL37, PSMD4, PTBP3, GTF3A, EIF3G, DPM2, RNPS1, REXO2, RNASET2, SUPT5H, PDCD2, RPL18, BUD31, TMEM106B, TRIM28, MRPL36, RPL24, YKT6, SNRPD1, IFITM1, EMP1, DDX21, UBE2S, PSMF1, VOPP1, FKBP9, GGCT, SEC61A1, KRT80, RPL35, RPL39, CSDE1, NT5C3A, ANXA11, DNAJB1, TMSB10, CHLSN, TFG, ZNF511, RPS26, ITGA6, CCND1, CD82, PSMG4, PRRC2C, ACP1, RBM8A, ADAM9, TM4SF1, TIMP1, HNRNPH1, GFUS, YY1, PCBP2, CLDN4, TSC22D1, ADSS2, PRPF6, R3HDM4, ATOX1, UBE2B, APMAP, PSMD11, PLXNB2, ENSA, GPI, TRMT112, RUVBL2, YWHAZ, TPI1, RHOD, SUN1, COX19, PFDN4, AUP1, GTPBP4, RBBP7, F3, LY6E, GCSH, RBM3, GID8, BBLN, EFNB1, RPL10A, CUTA, RPL17, LDLR, CFL1, POLR1H, SSNA1, PTOV1, RANBP1, SLPI, COA1, RAB22A, RPL41, ZDHHC9, MRPS34, DRAP1, SNX3, PTTG1IP, HSBP1, KLK6, LMTK3, SSR1, RAB7A, HSF1, ACTN1, STAU1, STT3B, EFNA1, PDCD5, TGFBI, LSM14A, MRPL9, HNRNPK, IFI6, ARPC3, NOP56, ABHD11, TMEM230, UBE2D1, SNRPF, IL32, H3-3A, KRT10, AURKAIP1, HSP90B1, MDK, MRPL17, UBE2C, TM9SF2, RPS28, STUB1, LAMC2, TSEN34, CMPK1, RPL15, CXADR, C12orf75, PGLS, MRPS26, GSTP1, CAPN2, DAZAP1, CD320, ACTR3, RPL31, DCUN1D5, MAP2K3, RPL7A, SLC1A5, INSIG1, NCOA7, LCN2, GTF2F2, DDRGK1, SRSF2, CLTB, CXCL8, RPL30, PABPC4, RAC1, POLD2, GRSF1, AHSA1, PPIA, CAPN8, YWHAH, PDCD6, DESI1, ANAPC11, MAPKAPK2, TFRC, TMSB4X, GPR35, DNPEP, DDX27, PAK2, ARL5A, SEC61G, TNFRSF12A, CKS2, NPM1, PRKCSH, CYRIB, DNAJC3, ADRM1, DNPH1, KIF5B, ERO1A, TOMM20, EIF4G2, GAPDH, CNN2, HSPA8, TUSC2, FTL, CCT6A, NUDT4, KRT7, SFN, RPL5, CCT7, MOB1A, SAR1A, EIF5B, MIF, SH3GLB1, PLAAT3, GMDS, CRACR2B, CYCS, BCL2L12, IMP4, RPSA, EMD, RPS8, EPB41L2, PPDPF, CYP3A5, PRDX5, OSTC, PRDX4, EEF1B2, OST4, NACA, EBPL, ACTB, ATP2A2, MRPL57, TAX1BP1, EIF2S2, RHOB, GGH, PRPF40A, SPTBN1, GRAMD1A, EIF3M, FXYD5, RPL27, CD74, NUDC, BHLHE40, MCTS1, CALR, CDK4, NELFCD, HSPE1, PRR13, CIAO2B, IPO5, NAA10, MACF1, IFRD1, SACK1H, RB1CC1, LPGAT1, IMPDH2, MRPL43, COMMD6, EEF1A1, NXT1, SIGMAR1, PCBP1, LAD1, RNF213, GRINA, ACBD3, MRPL20, LSM2, CLIC1, CFLAR, JUND, GSPT1, MYH9, DSTN, SNRPE, VSNL1, PLAUR, RNH1, EPS8L1, RPL4, RPS12, TUBB, HSD17B12, TMEM219, CARHSP1, CAPNS1, TAP1, CLNS1A, LMO7, ACTN4, LAPTM4B, ARPC2, RPS15A, S100A11, LRRC59, TMED10, ABHD2, SAMD4B, ZCRB1, PUF60, MRPS35, SRSF9, HES6, RNF187, RPL12, FBL, ARRDC1, CXCL1, PYCR1, POLR2C, DCAF13, UFC1, MET, MMP7, CD68, RAB2A, SMARCA4, ARL5B, CXCL16, HAX1, LACTB2, ITPA, SSRP1, PSMA3, AP3S1, CISD2, SERPINB1, RPS19BP1, FAM174C, BANF1, RPS5, CBX3, KPNA4, MRPL52, YWHAG, UBQLN1, RSL1D1, RPS4X, ATRX, CD151, PLEC, BAG3, NDUFS5, SQLE, SERPINE2, MAP1LC3B, ARHGDIA, MAP3K13, TMC5, OGT, SUMO1, IER5, MT-CYB, YWHAE, SSB, TOMM40, SOX9, TINAGL1, PRSS22, TALDO1, CAPZA2, ADISSP, SH3BGRL3, CDV3, NSFL1C, SLC25A5, PLPP2, CCT3, PAPOLA, LSM7, CHCHD7, SERPINH1, HNRNPA3, EPN1, FAAP20, B4GALT1, FUNDC2, TBCA, H2AZ1, ALG3, ETS2, RPS9, CD55, NOL7, COXFA4, MSI2, YDJC, CD44, CEACAM6, PSMA2, JUP, ZNF90, MAGOH, ANAPC5, ATP6V1F, ROMO1, SERINC3, MPZL1, FAM50A, OAZ1, SBDS, VDAC2, MT-CO2, IFITM2, ACBD6, MACROH2A1, MYC, ARID4B, CCDC85B, BCL2L1, CHMP4B, MYH14, ZNHIT1, RPL28, NQO1, CETN2, NME1, RPL37A, TOMM7, HDAC2, UBA52, IRAK1, RPA3, ATP6V0B, LAMP1, PTPN12, RNF43, HTATIP2, USP9X, TIMM10, DDX18, UBE2F, PRSS23, AP2S1, NUCB1, CAPZB, BIK, ENO1, MMADHC, NDFIP2, ATP1B1, GADD45GIP1, SLC12A7, CLDN2, MED10, TPGS1, PLOD3, HSPBP1, MACROD1, NENF, SCAND1, TPR, RAE1, RPL6, BROX, NFE2L3, SNRPD2, RAB10, NUTF2, TFF3, TAPBP, UBC, MUC3A, PFDN2, RPS11, RHOA, IFRD2, CNBP, PSMC2, EZR, ARPC1B, ABHD12, WDR45B, MTCH1, IRF2BP2, MRPL14, RAB4A, THOC7, MLEC, SERP1, ADGRE5, TFF1, CCNI, POLR2F, SNRPB2, TSPAN8, SEC61B, SYAP1, CHCHD2, PIGT, IGFBP2, MYDGF, RPL14, BMP4, BACE2, REG1A, PMEPA1, EIF3K, TRAF4, POLR1D, CANX, PDAP1, KCNN4, EPS8, PPP1R2, SRP9, TRAM1, RPS3A, ARMC10, CRLS1, GPRC5A, F11R, RAD23A, DAP3, LRRC8A, HNRNPA1, TOMM5, PSMD2, PPP2R1A, NTMT1, PSMB7, LSM5, SF3B6, YBX3, HMGB3, TCEA1, BTF3L4, AREG, IFITM3, FIS1, NDUFB11, OSER1, SCD, NOB1, EIF3D, LAMB3, UXT, PSMB6, TPM2, HSP90AB1, NBEAL1, MRPL55, TWF1, UBA1, TRIB1, KCNK1, PRDX1, CHPF, KDELR2, RPL36A, VCL, DENR, HMGB1, TIMM17B, TMEM183A, PQBP1, PAFAH1B3, HMGA1, RCN1, RPS15, MRPL32, UBE2A, RPL13, LAMTOR2, GNAS, BZW1, TPM3, METTL9, ETV4, SERBP1, PPP1CB, HSPA4, NBDY, REEP3, MRPS15, C11orf58, GJB3, MTHFD2, PDIA6, RPL3, HSD17B10, JOSD2, SSR4, DDIT4, EFHD2, ANXA3, TSPAN3, PSMB1, TMPRSS4, VDAC1, CLDN1, PRSS8, USF2, GNB2, CDH1, ADAR, ASCL2, PSMD8, DDX3X, INPP1, EMC10, HEBP2, MACC1, TMEM14C, PABPC1, SPCS1, SET, CCL20, RPL23A, VASP, PFN1, HMGN1, BAIAP2L1, RPS18, PLIN3, CCT8, WASF2, MRPL51, PRMT1, LRRFIP1, TMBIM1, CAPRIN1, SNRPG, SULT2B1, METAP2, IPO7, PA2G4, EIF4H, RPS23, UCHL3, TRIB3, PRAP1, AGPAT2, DGUOK, PSMB4, UBE2D2, PSMG1, RPL27A, HM13, THOC2, IFI27, LDHA, UBE2I, RBMX, NELFE, FUS, INAVA, RPS7, ARPC5, RNF114, ANKRD10, APH1A, RPL29, GNG5, S100A16, TES, ALG5, MIEN1, POLR2J, PSMA1, TCP1, TBCB, CSNK2A1, BAMBI, TUBA1C, SYNGR2, CIB1, SND1, ZNF593, STAT1, TIMM50, LYPLA1, BAG1, PLEK2, PHF14, RPLP0, DTD1, APRT, LIMS1, WEE1, TKT, SDCBP, DDR1, CD81, CEACAM5, SKP1, RAB3IP, PCBD1, LENG8, EIF3B, SLC25A3, BRD4, LSM4, SHISA5, CSNK1A1, DKC1, EIF3H, CDK2AP2, PHLDA2, PSMD14, SLC25A39, PPIF, IER3, OAS1, EIF5, OGFR, EIF1AX, SLC52A2, NUCLEOLIN, CDC37, RRAS, SRSF3, BRI3, SLC2A1, HEXB, EIF4A2, PYGB, RPN2, KRTCAP2, PPM1G, CAP1, GPX4, PKP3, NUDT21, GLO1, CCT5, SSR2, DNAJC15, LMAN2, SNRNP70, CACYBP, CTNNBIP1, IFNGR2, EEF2, UBE2N, FHL2, ARL4A, CUL4A, MZT1, ANXA4, UBE2E3, CSTB, SUMO2, S100A6, UBE2R2, GUK1, ICA1, SHMT2, ISG15, RNF149, PGK1, ASPH, RPS3, DPY30, AXIN2, PSMG3

Column: 12885_2025_14080_MOESM3_ESM.xlsx-Sheet1-Unnamed_1
Genes (284): PRTN3, TRIM28, SHMT2, NCAPD2, MRTO4, POLR1E, P3H3, MPHOSPH10, NOLC1, MLKL, COL12A1, DDX18, SPINT2, RPS24, RPL36A, TOP2A, NOP58, DPEP1, ADRM1, CTHRC1, PNO1, RRP15, ANLN, CCN1, G3BP1, DHCR7, SQLE, SULF1, DDX27, UTP11, VDAC1, PTBP2, IGF2BP2, PTGS2, TPX2, CNN2, RRP1, SMC2, MMP1, NNMT, UBE2C, LAD1, MSMO1, MPO, UBA52, RRS1, HM13, TIMP1, IGFBP7, IGF2BP3, MBNL2, ACTG1, PGAM5, KPNA2, MTHFD2, DDX21, TRIM29, KRT23, PES1, SPOUT1, PSAT1, PLAU, ARID3A, DDX49, ADGRG1, EIF1AX, BOP1, DKC1, CMSS1, CEBPB, UTP15, KRT18, FAP, RALY, GINS3, SLC12A2, ANXA3, NOL10, TFB2M, GCA, HNRNPA1, PCNA, VRK1, LMO7, XPO5, NPM1, NOC2L, SURF6, SFRP4, ASNS, MCM6, PHF6, H1-5, AMACR, HELLS, TMCO1, OLFM4, RSL1D1, PLIN2, SYNCRIP, HMGA2, S100P, FHL2, ZNF773, RALYL, FERMT1, TRAP1, HSP90AB1, TRIP13, MCM3, THBS2, HKDC1, RCN3, NAMPT, TMEM165, CCDC86, S100A12, HSPD1, RPL36AL, PADI4, HSPH1, ZFP36L2, PRKDC, PRMT3, FTSJ3, GRPEL1, THBS1, ELANE, S100A8, RCN1, PYCR2, TMEM97, ARF3, LTF, UTP6, UTP23, FUS, RPL7L1, PLS3, MXRA5, WDR4, S100A2, MCM5, HTRA3, MKI67, PUM3, NOP56, RRP12, STAT1, AZU1, RB1, RPL22L1, NCAPH, P3H1, SORD, ERO1A, CDK1, XRN2, PLOD2, GTPBP4, MYBBP1A, VCAN, SLC5A6, SLC16A3, SLC3A2, MGAT5, SLC7A5, ANKRD22, LTBP2, RPF2, GALNT6, KRT80, CYP2S1, RPS25, FEN1, NIP7, DEFA3, SRSF6, GNL3, NEBL, NAT10, CEMIP, CD46, TAGLN2, PSME3, GAR1, BUD23, GK2, FBL, SRSF3, FKBP10, NOP2, ECT2, GPRC5A, CKS1B, CERS6, LYAR, RPL24, P4HA1, FKBP9, SLC1A5, EMG1, ABRACL, LPO, ATAD3A, NIFK, VSNL1, GPATCH4, GGH, MTHFD1L, CEACAM5, RCL1, LY6E, SRFBP1, RRP1B, MUC13, HMGB3, UTP3, MNDA, MCM4, H2BC26, CAMP, RPL37, CBX3, RCC2, AREG, ALDH18A1, SERPINB5, RRM2, CTSK, FCER1G, NUCLEOLIN, SRSF9, CEBPZ, MCFD2, CAPRIN1, CRTAP, LTBP3, NCEH1, BYSL, PUS7, ESF1, RRP9, PLBD1, UHRF1, LYZ, DDX5, DDX52, REXO4, HMGA1, TOP1, DEFA1B, TOMM34, NSA2, RBM28, LCN2, XRCC1, WDR43, RPL34, NOC3L, PDCD11, NKRF, NOL7, IMP3, KIF23, NOP16, LRRC15, S100A9, WDR12, BPI, OAS3, HNRNPDL, NOM1, OCIAD2, UTP4, LTBP1, REEP6, SERPINH1, ATAD2, TFRC, S100A11, HSPE1, PYCR1, EBNA1BP2

Column: 12885_2025_14080_MOESM3_ESM.xlsx-Sheet1-Unnamed_2
Genes (780): INSIG1, UFC1, MLXIPL, RBCK1, YDJC, ASS1, SH3BGRL3, LMAN2, TMEM230, EBNA1BP2, CCT4, PTGES3, RPL13A, BRK1, OSTC, EDN1, ISG15, ARPC5L, MZT2B, AGR2, LSM2, PGK1, DPP7, NUTF2, BCL2L1, CSTB, SERPINB5, DCUN1D5, CRLS1, ENO1, GGH, LYPLA1, PLCB4, RNF128, TALDO1, PITX1, SLC2A1, PRMT1, ADRM1, CKS1B, BTF3, RPL31, DKC1, ARPC2, RPS12, ZNF706, CLTA, KDELR2, CLDN2, FDFT1, EPCAM, NOP53, RNASET2, METTL5, ILF2, OST4, NME4, NQO1, HNRNPA1, RPL30, BIRC5, HEXB, RPSA, RPL19, RPS7, COXFA4L2, AREG, S100P, RPL12, MCRIP2, NOLC1, HSBP1, RALA, JTB, ANXA3, ALG5, SNRPB2, DDOST, CENPW, CEBPB, EIF4B, RCN1, DNAJC15, RPL35, TSPO, RPL15, NAMPT, CD47, LYZ, EIF2S3, PSMA3, UFM1, ERH, LIF, CD74, RPS15, GGCT, PPP1R14B, NME2, LRRC59, PDCD6, RPS16, DCAF13, CDKN3, NAP1L1, DCTPP1, F12, ETV4, VMA21, BMP4, MRPL36, NBL1, RPL22, RPS17, PSMA4, RALY, GID8, PA2G4, C1QBP, SOD2, MZT1, MAPRE1, ADAM9, GLRX3, DTD1, TMEM14C, CIAO2B, TRIR, PLEK2, C6orf132, TAGLN2, SPINT2, RNF114, MELTF, NAA20, PSMG1, EIF3G, ADIRF, KLK10, DPM1, GFUS, S100A9, FGFBP1, HSPH1, CXCL2, MKI67, KARS1, OLA1, UBA2, EEF1B2, SEC61G, SDF2L1, PFDN2, REXO2, PAFAH1B3, MRPL11, CBX3, YWHAB, IRAK1, CXCL16, PDIA6, LDHA, CANX, TOMM22, LTAP1, CCT2, GDI2, YBX1, RPS28, CLIC3, PTMS, SERPINB1, NUCLEOLIN, MTDH, RAB25, BCAP31, GPI, KIF5B, CNIH1, SELENOH, FHL2, MANF, GPX1, HKDC1, RPL13, EEF1E1, PDIA4, NDUFAF8, B4GALT5, CYB5B, SPCS1, S100A16, HMGB1, TM4SF1, SLC52A2, HSPE1, MZT2A, PABPC1, P4HB, DSG2, RNF187, IRF2BP2, SLC39A4, RPL21, TFF1, ERO1A, ABRACL, EREG, RANBP1, PLAAT3, MACC1, RPS8, QPRT, PERP, ERG28, F11R, SINHCAF, ASCL2, EIF3F, PRELID3B, SLPI, IFITM1, EMC6, KRT23, HSP90B1, POMP, RPL18A, MRPS23, HBEGF, SNRPB, CTSB, RHOD, ACP1, IMPDH2, BBLN, BANF1, LAMC2, LGR5, CD320, CDKN2A, MRPL13, CHPF, EXOSC5, SNU13, UQCRH, ATP5MC2, F3, RPLP2, PSMA1, AHCY, RPL37A, JPT1, H2AZ2, SSR4, VDAC2, RPS10, RPL26, PCLAF, TIMM13, UFD1, ZFAND1, SNRPG, RPA3, S100A11, SND1, PDXK, VSNL1, MRPS33, POP7, STK24, TNFRSF12A, RPL14, EIF3B, PSMB3, KRT17, S100A14, EIF6, SSR3, CPNE1, HMGN1, CUTA, DMKN, AXIN2, TMSB4X, GLRX, KRT7, HSPD1, HES6, CYP2S1, SNRPF, NKD1, CEACAM5, CAPG, PPA1, MTHFD2, CXADR, DPY30, NDUFAB1, CD46, YIF1A, COPZ1, RHEB, DARS1, CXCL3, RPL23A, BHLHE40, RPL36, NXT1, DEK, SMS, MRPL51, PAPOLA, REX1BD, PSAT1, OAZ1, RPS20, TINAGL1, BBC3, SNRPD2, TNNT1, RPL28, MPLKIP, H2AZ1, NDFIP2, BRI3, TOMM40, POLR2J, PRR7, EBPL, UBA52, RPL7A, RPL8, ERRFI1, FKBP4, SORD, ZNF593, RPS4X, EEF1D, HSD17B10, TIMP1, TMED3, TMEM167A, EPHA2, PSME2, BACE2, REG1A, LSM4, RPS3, CDV3, CCT5, RPL38, FAU, ZCRB1, EIF3H, ERGIC3, MRPS15, PSMB1, UBE2C, RPL34, RACK1, CDCA7, STAU1, GUK1, EIF3M, PLAUR, LMO7, MPG, RPL37, GPX4, C19orf53, PSMB5, ANXA2, MET, S100A2, MORF4L2, ATP5F1E, RPL26L1, NENF, REG4, HSPA6, NPDC1, MAL2, COX20, TIMCC, RPS3A, ARLN, RPLP1, HDAC2, UXT, CA9, IPO5, EPSTI1, TMED2, PPIA, GSPT1, DSTN, EIF1AX, HNRNPC, RPL35A, GRINA, EIF3I, NELFCD, SDC1, MRPL37, ZYX, SFN, PHLDA1, LDHB, NOB1, SLC3A2, CCT7, SQLE, AP1S1, MMADHC, GAPDH, RPS24, CNIH4, MYC, SMIM24, SNRPD1, BZW2, MDH2, DBI, MRPL3, CLIC1, GAL, HEBP2, TESC, RPL36A, TATDN1, CD44, EEF1A1, FOSL1, MKKS, RAB5IF, SUMO1, PTMA, NFE2L3, PSMA7, PARD6B, FBL, TRMT112, SULT2B1, NCOA7, ACTB, SSBP1, KRT19, SRM, MRPL4, CXCL14, DDX21, SYNGR2, GPX2, PTP4A2, TXN, RPS23, MRPS16, HSPB1, PSMB2, LSM7, DNAJC2, COXFA4, RPS21, ACTG1, SUMO2, RSL1D1, CISD2, RPL10, RAC1, NICOL1, PKM, SLX9, RPS5, NME1, POLR1D, PDCD5, CXCL8, IFI27, LMTK3, MLEC, SRSF9, FKBP11, ITPA, LY6E, LAPTM4B, DUSP4, MYDGF, TRAP1, TUBA1C, GPRC5A, GCSH, MTCH2, VDAC1, EIF2A, NDUFB9, NDUFB11, CDK4, ATP6V0E1, BST2, MGST1, PGAM1, POLR2K, RTRAF, PGLS, PCBD1, EIF2S2, PRDX5, TMEM208, CEBPG, CCT3, ELOB, TCP1, KRT80, PGD, RPL18, UBE2I, TSC22D1, COX7A2L, SSB, PSMA2, RPL29, UNC93B1, PFDN4, LSR, ANAPC11, FXYD5, TFDP1, MRPL14, NUDT4, TMSB10, TAP1, APRT, CCT8, SNRPE, FAM174C, EIF3D, MMP24OS, TPI1, TOMM20, PLPP2, RPS14, RPS15A, PPM1G, HDGF, STRAP, PSMB7, ATP5MF, LAD1, METTL26, SLC25A39, TMEM147, CCL20, MRPL12, RPS6, SLC12A2, MRPS35, SUB1, PPIB, RPS27A, CD55, SERBP1, SPINK1, TMEM123, TACSTD2, BUD23, RPL7, RPL32, CKS2, APIP, MMP7, GALNT6, RPS2, KLK6, RAN, PRAP1, PDZK1IP1, TBCA, LRATD2, TSPAN8, AP2S1, RPS19, SET, SHMT2, DEFB1, RPS27, GTF2F2, TUBB, ARPC3, SOD3, PSMB4, PRDX2, OCIAD2, NIFK, TRIB1, MRPL17, GJB3, LEMD1, PSMD7, SEC61B, THOC7, DUOX2, PLP2, BUD31, RPS25, ZNF511, TOMM5, CLPP, RSL24D1, METTL9, RPL10A, MCTS1, RPS9, RBIS, SRP9, CPNE7, CHCHD2, UCHL3, CNN2, LAMB3, CCT6A, XRN2, MT-ND2, MIF, RPL6, BOP1, NBDY, NUDT14, POLD2, HM13, PDCD2, C12orf75, LSM5, EBP, PHLDA2, DPEP1, UBE2N, CTSH, PRELID1, ANP32B, EIF4EBP1, NONO, CCDC85B, CLNS1A, PI3, FTL, MRPS26, CXCL1, IGFBP2, SLC25A3, SLC25A6, TM4SF4, FDPS, GDF15, NPM3, TRIM29, SERP1, GTF3A, KDELR1, RAMP1, EEF2, RPS29, TKT, TRIB3, NOP56, SCD, RPL3, YWHAZ, BID, PRDX4, RPL5, KCNN4, SLC38A5, TPM4, FERMT1, MRPL23, RPL9, IDH2, TGFBI, PTTG1, AGPAT2, ELOC, IFI6, ATP6V1F, STOML2, RBM3, NBEAL1, RPL22L1, CCND1, TNNC2, RPL11, NECTIN2, PSMD14, ZNF703, SF3B6, CTNNB1, PAXX, RPS13, ATF4, NPM1, SLC40A1, RPLP0, CD24, RPL27A, NHP2, MACROH2A1, SERPINA1, PLIN2, HSP90AB1, ATP5F1D, MRPS34, RPL27, RPL23, PAICS, NAXE, PRDX1, PARK7, CEACAM6, SDCBP, PSMD8, FASN, RNF43, SLC25A5, NAA10, IFITM3, COA6, RPL24, MRPL57, DNTTIP1, FGGY, NUDT21, LCN2, AP3S1, RPL4, GLO1, ATP6V1G1, COMMD7, NTMT1, FAM3B, GADD45GIP1, MRPS12, PROM1, ARMC10, GALNT1, ALDOA, SRP72, EIF3E, TPT1, DDRGK1, RPL39, SH3YL1, TFF2, SMIM26, HINT1, GSTP1, PCNA, COMMD6, OLFM4, S100A6, TIMM17A, CACYBP, CETN2, PHB1, DNPH1, ADISSP, HMGA1, CLDN4, KRT18, NACA, LAGE3, IGBP1, MRPL32, EIF5A, RPS11, PYCR1, ZC3H15, SDC4, RPS18, RPN2, FABP6, IL32
